Paper: PMC7934265 (part 2 of 4)
Gene lists read by software from the paper's tables and supplementary files (Rummagene). Names were converted to human gene symbols, whatever the organism studied; row order is not kept.

Column: 13195_2021_794_MOESM2_ESM.xlsx-Table_S2-Unnamed_20
Genes (2342): MCPH1, ENPEP, OTOGL, ARHGEF38, XPO4, MAF, KRT71, SEMA6D, ARRDC4, BOD1L1, HMMR, NPFFR1, OR10H1, MOB3B, ANAPC16, TMEM247, PURG, TFAP2D, LSP1, TMTC1, HMX3, PHLDB2, ANXA1, ST6GAL2, PIBF1, DDX31, TMPRSS15, BARX2, TEKT1, C12orf42, MEGF11, BPIFB3, B4GALT5, CFDP1, BICC1, GABRR2, FTO, EYS, SMAD6, SESN1, CUEDC1, RIPK4, ZDHHC17, AEBP2, PKHD1L1, OR9Q2, RHOBTB1, PAK5, COL6A1, GPR39, RBFOX2, TOGARAM2, TDRD3, RGS3, KRI1, ITPR2, SLFN5, CDX2, MYOF, WDR18, CUX1, OR9Q1, WSCD1, FAT2, PCTP, SHISA8, ZNF681, PLD1, SORCS1, SWAP70, DUSP5, MUC6, ACTR5, TUBG2, PLPP7, PRKD1, SOSTDC1, FKBP1C, CTNND2, BTRC, LRRC4C, DLG2, MGA, GNAQ, B3GLCT, WARS2, COL5A3, NEDD4, EPHB1, NR4A3, ANK2, MAML2, C8orf34, FCHSD1, LONP1, ELF1, GLIS1, MCM9, CWC25, PCSK6, IP6K3, RNGTT, TBX18, PURA, LRRC49, VWA8, MUC19, DCC, PCMT1, USP16, SYT14, SNRPA1, ABTB2, CLHC1, CYP2W1, WBP2NL, OR1S1, HTR7, MMP15, ATP6V1C1, NLN, TOX2, PHF20, ABCC6, RASSF2, GFAP, PCDH8, NARS2, GLP2R, ERICH6, KCNH5, TAS2R42, RIMS2, GDF10, TMEM171, SLC13A1, TMEM74, DIP2B, DOCK5, UNC5D, FSIP1, SLC1A5, SGCG, DRD2, HORMAD2, ITGA9, BMPER, TAPT1, JHY, BCAS3, CCDC69, PHF21A, MAP7, SLC16A7, MROH8, NTRK2, EPG5, SH2D4A, PPA2, DUSP14, PTPN5, HRH4, FGF9, TPH2, KRTAP16-1, WHRN, TTYH2, SCUBE1, OR4C5, RELN, FAM114A2, PEX7, WTIP, LTN1, FCGBP, RAB8B, PLBD1, RERGL, LMO2, PKHD1, PTPRG, PLCL1, RRP12, PRR16, PARD3, MAGI2, LRRTM4, TES, MACROD2, MYT1, PITPNC1, DMRT1, GRAMD1B, UTRN, CDIP1, LRGUK, COLEC12, CRLF3, PMFBP1, RGS7BP, OR10A6, SLIT3, MARCHF8, PKD2L2, OR4C46, BACH2, CLCN1, THSD4, WDR31, ADK, FOXP2, CCDC171, TMEM106C, FAT4, INSM1, AKAP6, TAF3, DNAH3, COPS2, MYO5B, YES1, GRHL1, FBLN5, ALG9, RUSC2, KCNB2, PDCL2, OR13C9, SUCLG2, ZFAND3, FREM2, TMEM135, CADM2, RIT2, ZNF521, FSIP2, SPTBN5, FGF10, ZC3H12C, PHF21B, RPAP1, GSDME, CDK14, COPS7A, FOCAD, FGFR2, SMYD4, UBR5, PTN, SGCE, ZNF710, VMP1, ACP3, WFS1, GDPD5, RARB, WIZ, TUSC3, PTPRT, CLTA, LINGO3, CTIF, OR2J1, ATOH1, STXBP6, TRIM64C, SEC23IP, STAC, SAMD5, ATRNL1, FSTL5, TSKU, CSGALNACT1, MBNL2, GPC6, GRIK1, ADRB2, TBKBP1, CUX2, KIAA1755, VGLL3, LHFPL6, ATP10B, MIB1, OR5AR1, LGR5, ODAD2, SPRYD7, ESRRB, DTD1, ABL1, VPS53, RAD21L1, SKAP1, ZNF608, SNX30, HCFC2, ANGPT1, NXPE4, OR1E2, CTNNBL1, ALKBH8, QPRT, KCNS1, BCL11A, CELF1, RASAL1, OR9K2, FRAS1, GFM2, NECTIN2, TRPC7, FAM117B, HTR3B, CLIC5, SSPN, PIK3R1, GALNT7, LYZL1, ZNF507, FAM168A, SGMS1, GBE1, CDKN1B, GRM3, EHBP1L1, ACSS2, CACNA1D, SYPL1, FLT3, TMPRSS5, SLC1A2, ZNF512B, C15orf61, PLA2G4E, PARP12, STOX2, AGAP1, SASH1, USH1C, ABAT, ATP8B4, BARHL1, RUNX1T1, ESPL1, SLIT2, LPA, PCSK5, MEF2A, FAM219B, TBC1D12, TOX, POFUT3, CDH12, TSHZ3, BRWD1, GAB1, ALG8, NCKAP5, OR5D13, PLXNC1, DEFB127, ZNF414, KAT6A, SPTBN1, LMOD2, KLHL33, ITGBL1, DPF1, CACNA1A, OR4K17, GLRX3, DLGAP1, PAPSS1, ZNF404, CNTN5, FAM43A, IQCK, BTAF1, ASZ1, TMEM229B, RAB11FIP4, TOP3B, TRAK1, PRDM1, CDH4, CCDC57, GNA14, TRAPPC8, SYNGAP1, NEK9, MFHAS1, CPNE4, LASP1, SMOC1, ZNF214, TOPBP1, OR6C74, DYM, MEIS1, SCFD1, THADA, RASIP1, ARHGAP20, TMEM161B, TMEM161A, MIPOL1, ACSBG1, HADHB, APBA1, EIF4E3, XRCC4, NOS1, ASPH, ADAM10, ADAMTS20, SEPTIN7, TTC29, SLC27A2, HACE1, ABCA1, UPK3B, ACACB, SLC26A7, FRMD5, AKAP10, PPA1, EEIG2, NPVF, OR4C6, COL2A1, DCT, VPS13B, HS3ST3A1, ORC3, PRDM2, EPHX2, DIAPH3, PTX4, PTPRD, CACTIN, GASK1B, MECOM, GRM7, ESYT2, CLDN10, SPRY2, SI, PRUNE2, PLEKHH1, MICAL3, CPNE5, SENP6, NDUFAF2, TSHZ1, TPCN1, WFDC9, OR10A2, ANKS6, NOS1AP, C6orf62, TERF2, ZMAT4, LEMD3, ATP7B, PLCH1, CARS2, TMEM184B, KDM1B, BMP2, GALNT17, CHST8, CTSB, LMX1A, ROBO2, TENM3, SSH2, ZNF106, EPHA7, LPP, SLC14A2, PDE11A, FRY, RAB27A, DEFB115, IDNK, NTN1, FER, GLG1, ZNF169, MXD1, SPG11, PNLIP, DISP2, GRIP1, ERG, GRM5, SERGEF, GLT6D1, STARD13, TMEM132B, SFRP1, ACSS3, SGCD, KCNIP3, AK8, CEBPG, CSF1R, CAP2, CER1, LGALS1, BRD10, SYNRG, NRP1, ZNF536, ARL15, SLC35D2, ARPP21, SHISA9, PIPOX, ADRA1D, MTMR2, NUCB2, NUBPL, STXBP4, NFATC1, NEO1, SYN3, ITGA11, CSGALNACT2, INO80D, ZMAT5, CCL25, PRICKLE2, ARHGAP26, DBX2, KCNG4, HABP2, NCOA6, RAB3GAP2, ARK2C, EVA1C, CARMIL1, AKAP13, SLX4IP, SLC6A11, LTBP1, BACH1, ADCY2, OR10H3, SPAG4, OR13C5, HOMER2, CACNA2D3, MSRA, UNC13C, CLYBL, GLI3, LDLRAD3, EML5, SIK2, KCNJ1, TBC1D15, KNL1, MYL4, GPR137C, ETV1, STAU2, WWP2, IQCE, CHSY1, ILDR2, ZBTB21, CADPS2, PCF11, PRELID2, DIXDC1, TMPRSS9, NEFH, NTRK3, TAFA2, KLF5, DNAH17, HNF1B, BNC2, ZFP64, GSTZ1, PCSK2, CELSR1, PLEKHA5, OR5AU1, C3orf70, SLC24A2, ALDH3B2, GRIA1, SPPL3, RUNX1, CAVIN3, MOS, CALB2, TMEM33, NOXRED1, PNPLA3, DAAM1, MS4A14, ARRB1, HNRNPH1, LRBA, GALNTL6, RRP1, PLEKHB1, ADAM22, ALK, IL21R, THSD7A, IFT88, GPC5, MET, CCDC68, CELF4, GABRB1, FST, CFAP161, CCSER1, ADAMTS14, SPACA3, ZFHX4, CCER1, ZFPM1, ZNF800, CAV1, TENT5C, GSG1L, ACVR1B, HTR6, GALNT16, FBXW4, ANKRD62, MTUS2, AMBP, EFNB3, GRIA4, ITGA1, TSPAN9, WNT9B, EFHC1, MB21D2, STMN4, BORA, PPM1E, CPQ, AHCYL2, SCFD2, ERP44, RNF220, CDH11, SYNE2, FHIT, SPAG9, CCDC15, UTP25, RPTOR, ZBTB16, CLIP1, EMC2, CTNNA2, KCTD1, ARL5C, CTU1, NFATC2, FGF14, PAX6, ATP13A5, CREB3L1, NCOR2, CACNA1C, ADAM18, DPH6, NRG2, PRCP, SBNO1, PDCD6IP, SRCIN1, WDR7, WRN, C12orf75, ASTN2, ZNF618, CLVS1, ARHGAP22, CPSF2, USP6NL, IL16, GCA, ANKRD17, PDZD8, EEFSEC, PAMR1, SLC28A1, RIN3, ZNF215, FBXO36, LRP1B, TEP1, XPO6, ESRRG, TANC2, PDGFD, NTN4, SLC4A10, CGN, SORCS2, RYR3, HRK, SUSD6, COG6, HAPLN1, ITGB3, KIF18A, IFRD1, PDSS2, SBSPON, MED16, ZNF875, DSG1, MMP2, CLDN11, HELZ2, CYTH4, SUGCT, PCDH15, GCNT2, DNHD1, EMP1, PLS1, ARHGEF1, ITGA8, HAO1, USP47, PCCA, RSAD1, NLGN1, NALF1, UBE3B, WASL, LRRN4, IDO2, HMGCLL1, C5, VAPB, FN1, NELL2, DNAI7, FAM234B, TRIM29, LGR6, FAM120A, PDGFC, PATJ, KCNMB2, IL17F, KRT35, FAT3, L3MBTL4, OR10H2, LATS1, VCL, DOCK2, SETBP1, RAB36, RORA, TENM4, PCM1, RBMS3, PPFIA2, MYOCD, IMMP2L, OR8D2, DNAJC5B, SP7, RIPOR2, RIMS1, VIT, UNC13B, PPFIBP1, SYNPO2, NDUFA12, HLA-DPA1, CTNNA3, SLC2A13, KATNAL1, CACNB2, EIPR1, NHLRC2, PRMT7, CTBP2, SEPSECS, EIF2S3B, UBXN2B, GTPBP10, PRKCA, EPSTI1, FEZ1, HM13, FMN1, CNTN1, PLXNA4, AIFM2, WIPF2, ESF1, ATG10, SH2D3A, SCAI, DPP4, LRIT1, CREBRF, TMEM64, CRPPA, PFKM, CACNB1, TANC1, PEBP4, CXXC5, SLC39A11, SRBD1, CRISP1, FBN3, TOX3, TMEM45A, ELAVL4, SPEF2, CAMK1D, FAM120B, SAMD12, MEOX2, MAGI1, ZNF385B, CNNM2, REPS1, CMYA5, ERI1, PSMC1, LAMA4, PSMD12, TMEM185B, ANKLE2, GLDC, SLC8A3, ZNF529, CAPRIN2, POLR2M, ATP2B1, WDFY1, RBM24, CABCOCO1, FOXP1, RASGEF1B, ANO3, GALK2, PPP2R2B, PTPRQ, PDLIM1, TMEM179, TTC33, CCDC102B, WDPCP, CINP, SUPT3H, MTMR3, TFAP4, HS3ST4, PTCHD4, ANXA11, COL23A1, DNAJC13, BEND7, PACRG, CILK1, PIP5K1B, OR10G2, OR52I2, TCF4, RTN4RL1, PCDH17, CCDC81, SMOX, ITGAM, GAS7, IRF2BPL, PLCB4, TMPRSS2, DST, CDH13, FOXB1, IGSF5, KIF18B, MCIDAS, RTN1, CELF5, MAP2K5, TCF12, SUPT5H, CA10, ADAMTSL3, C11orf24, PTPRM, ADGRF5, LINGO2, MYO16, EIF4E, L3MBTL3, SCN11A, C3orf18, MED13L, CNTLN, CDIN1, AFAP1, HCRTR2, RAB3IL1, ZNF783, IL17RD, ADGRG6, TMCO5A, PDGFRB, SPATA7, ZNF407, SEC23B, GRID1, GABBR2, SLC25A2, SSBP2, JCAD, DENND5B, PRKCH, ZXDC, CAB39L, ELMO1, SLC6A18, EPHA5, COL17A1, EPB41L4B, POU2F3, DRGX, RNF152, MAST4, ELF2, PARVG, CHFR, LMNB1, MYLK4, CD276, NEDD9, PRSS23, UMAD1, SND1, IGFBPL1, PPP2R2C, ZBTB7C, NLE1, TEX26, CSMD1, NCAPD2, FAP, APAF1, SPOCK3, SEC14L1, TASP1, UGGT2, TFAP2B, FYN, SLC52A3, C21orf91, CMIP, ERCC2, BAG3, ACOXL, EHD4, EYA4, TMEM245, MOK, SLC16A12, OR10H5, RPS6KL1, SDC2, P2RX7, NKAIN4, FBH1, ZNRF1, PATE4, NTSR1, TEAD1, FHL5, CAMK2D, EIF3E, TIPIN, BEST3, AGAP3, AP1G1, PRKCB, ONECUT1, SOX30, MYBPC1, MYO3A, SMPD3, ARMH4, SYTL2, SEZ6L, LETMD1, SLC9A9, MLH3, RASD2, BMAL1, ANK3, ARMH3, AKAP12, ST8SIA1, CFL2, OR13C2, SYNE1, LAMA3, PDE8B, SLC8A2, MPP7, NLRP5, MCTP2, KRT6C, SBF2, SUMF1, ARHGAP12, TNRC6B, OR10Q1, FGFR4, GABRA1, TLE3, ENTREP2, DMXL2, ANKRD30A, CNBD1, CEMIP2, ARRB2, FBN1, IFIH1, DSCAML1, KIF16B, SULF1, PCDH1, DYNC2H1, EFCAB8, IDH3A, CAMK2B, PON1, EXOC4, SOCS7, LYSMD4, CD2AP, FRMPD2, NIPAL2, PLCG2, MOCOS, PDLIM5, WDR25, FERMT1, CDH20, MAP2K6, ZNF280D, NEUROD6, DPYSL2, DLK1, NRG3, ADAMTS7, ASXL3, ADAMTS18, HDAC4, SH3GL3, PREX2, NKAIN2, FLOT2, PLA2G4D, WNT3, UACA, MCU, TET1, FBXO22, SMCO4, ZNF804A, OR3A3, WNT16, NKX2-8, PARD6B, CCN4, TECTA, SYNE3, SERPINB10, TG, LAMB4, TRIB1, BRIP1, LAMA2, PLEKHH2, WRNIP1, STEAP1B, NOBOX, ATP8A2, SREBF2, ATP13A4, WNK1, ATRN, ELAVL2, CDH23, GPR85, CDON, TLE4, KCNH2, HS3ST6, C2orf76, MEIOC, SEMA3A, JAZF1, IGF1R, ZFPM2, ZCCHC24, MAG, SFRP4, SLC61A1, WNT2, TIAM1, ZNF728, HTR3D, DYNLL2, DACH1, PHYHIP, CORO2A, LARGE1, PRDM13, DOCK4, LMX1B, CD109, TRIO, FRMD4B, UBASH3B, SYT9, CDKAL1, KCNH3, CDADC1, PARD3B, FUT2, LIN52, MYH7, KRT36, CDKL2, DZIP1, KRT32, TRDN, BCL2L1, SLC35F4, CD96, ABCF2, LAMA5, CREM, OR5M1, KRT72, ASPHD2, FZD2, RNF144B, KCNIP4, BCAS4, SLC25A12, ST8SIA6, SLC25A13, HAS3, CELF2, SUN1, MALRD1, IQCH, TNFRSF11B, EDIL3, EPHA3, TPRG1, NAALADL2, STON2, CENPP, SMG6, ALPK1, GALC, TNKS, MYO3B, PDE2A, EIF2AK4, ANXA5, NSFL1C, GRID2, TGFBR2, PDZRN3, DCDC1, SH3PXD2A, PI16, OTOF, KRT27, FAM219A, RPA1, MYO18B, VIRMA, SYNPO, ZFHX3, PKNOX1, CPED1, HHAT, MATN4, TTC28, IRAG2, BTBD10, KIF13A, HLA-DOA, MDFIC, CNGB1, GMDS, RND1, DGKI, ENOX1, RHBDL3, SIDT1, FAM135A, CCDC91, BLCAP, OR52L1, APOB, GART, CRYBB3, ADAMTS2, RAB11A, HPSE2, HNF4G, ST18, FHIP1B, MUC17, FRMD4A, GRIK4, RBM19, PTPRS, ATF2, KCNMA1, LLGL1, TP63, CHMP7, ZNRF3, SH3RF1, MEPE, KNSTRN, EPB41L2, ITPR1, AMPD3, APOBEC3H, NRG1, TNS3, AGBL4, RNF17, KANSL1, NIPSNAP3A, BRCA1, TYRO3, ANO2, SORBS1, FZD1, ADAMTS8, CDAN1, DMAC1, DNAAF2, TRPM7, SNX16, ARSB, NRN1, INCENP, TACC2, POR, CFAP61, MPDZ, TUBG1, NAB1, NOS2, JPH1, SKOR2, CDC25C, MNT, ADAM12, OTOG, CKAP2, MAP1S, PRDM7, LIPA, ASCC2, MCTP1, POLE, FAM174B, CLSTN2, SUSD4, CMKLR2, OR5M9, DDX6, KDM4D, RCBTB1, GRM8, ABCA9, IL1RAP, PIP4K2A, COL11A1, SOX6, NOX3, HAAO, SPTY2D1, DGKB, COL27A1, EFNA5, CYB5A, CNTN4, DUSP15, E2F7, MRRF, OPA3, KIF4B, SAXO2, PGR, ZCCHC2, IGSF9B, LRRC43, STC2, MLLT3, HMGXB4, ETS1, NPTXR, KCTD15, HDAC9, MCF2L2, PTEN, CDH7, SETX, LRRK2, NCAM1, PTGER2, FOS, DPF3, VTI1A, KCNQ1, SEC23A, EGR2, AGMO, MARCHF10, UBTD1, TFEC, MCM8, FUT9, CHST1, COL25A1, PCDH9, RNF157, CCDC18, AGR2, SYT1, PRICKLE1, NLRP1, DCAF4, DENND1A, PCLO, TNXB, RUNX2, MOV10L1, NTAQ1, BMP4, RCN2, LRMDA, CFAP77, ALDH18A1, PALM2AKAP2, OR5W2, HS1BP3, ANXA2, SLC12A1, MACROD1, TMEM260, POLE4, AMPH, CLOCK, TWIST1, SCN5A, NIPSNAP2, CCT6B, MLXIPL, VEZT, ADARB2, ECT2L, NPC1, RBM18, ZC3H7B, GABPB1, MAPKAP1, FBXO28, TOM1L2, COL4A2, GGT7, DSC3, CHMP4B, PPP1R16B, TAFA5, TSHZ2, RDM1, FREM1, DSCAM, VARS2, PCDH7, TRPM3, PLXDC2, DLL3, OR7A10, USP15, ZFAND6, BPTF, ZNF24, IGSF11, GLDN, TAOK3, PLD2, SMC1B, TBX4, RET, STK31, PCDHB6, CALN1, FERRY3, MYO1E, SPARCL1, KTN1, TRPC6, EBF3, EPS8L1, SORCS3, TBL1XR1, APBB2, RAD51C, TMEM86A, PJA2, HIVEP2, MYH6, TRAM2, LRFN2, FOXE1, KCNA5, WNT5B, LDAH, RNF24, LMBRD1, MATCAP2, TRPC4, NOG, RHOT1, HIBADH, LINGO1, SLC6A1, OXR1, COL13A1, NOVA1, LSAMP, TNRC6A, STX17, CCDC39, OSBPL3, LIMCH1, GRIN3A, SUGP1, DTNA, CPPED1, KDM4C, SMARCD1, MBTPS1, LGR4, IFT43, XKR4, CNNM1, FARP1, MDGA1, APLNR, MSR1, ZNF385D, E2F1, LSM12, STK39, ME3, LOXL2, FRMD6, PCDHA1, HFE, SAMD4A, CIT, GALNT10, WNK2, KLHL1, SDK2, ATP1B2, ROBO4, CTTNBP2, OSTF1, KCNJ5, SVEP1, ZNF568, STK3, CNTNAP5, RAD51B, RBPMS, MDGA2, EPX, RBMS1, KCNK10, NPNT, COL19A1, OR5M10, CDH2, DNAH2, VSTM2L, FBXL17, ZNF827, COG5, ZNF438, MAP3K1, CLPB, TJP2, VAV1, SAMSN1, TEC, CHST3, PHLPP2, MEOX1, VSX1, DNAH8, ICAM5, SYT6, TMEM132D, SLC1A6, CACNG1, C2CD4B, ALPK2, RCAN2, NAT16, ACSM5, YJU2B, INPP4B, KRTAP5-8, ARMC3, SCN2A, PLIN4, MEIG1, SRGAP3, CFAP69, MARCHF1, DBH, ATP5F1A, MYO18A, STMN2, NKAIN3, POU6F2, SH3GL2, ADCY5, TSPO, FHOD3, ARID1B, SPATS2L, TNFRSF11A, MYH15, WDR72, NAA15, WBP1L, CNGB3, CDH17, CDH10, TMTC2, RPRD1A, PALLD, NCAN, KIAA1328, LSM14A, MACROH2A2, NBEA, LCA5, ARFIP1, NDUFA8, ZNF804B, PDE1A, STT3A, PTPN3, FCN2, MYPN, GRIN2B, ESR1, TMEM178B, NR4A1, FHDC1, CPEB1, HLF, SORBS2, PRDM5, GALNT13, ST6GALNAC5, C16orf95, TDG, OR52E2, IQCJ-SCHIP1, ZNF423, NR3C1, PNMA8A, KIF20B, NPW, SPTLC3, PNN, PPP1R3A, NTNG2, IFTAP, OR9G1, GPATCH1, IMMP1L, PPP2R3A, HDAC7, PARVA, DRC7, DOCK9, NOX4, ABHD2, TMC7, ST6GALNAC6, MYO5A, PAK1, ZDHHC5, CARTPT, SIL1, TRAPPC9, KSR2, CTSG, YBX3, CCHCR1, NECTIN1, LRR1, CDH22, DNAAF9, RXFP2, CSE1L, GPATCH2, ZDHHC21, CAVIN1, MKI67, RNF150, TPK1, ERBB4, MROH2B, RTKN2, PYGB, GKAP1, DUSP6, NPBWR1, EXPH5, PLEKHA7, CHRDL2, ATXN1, SNTB1, KHDRBS2, CLEC16A, WDR70, TBC1D5, EPHA4, TMEM156, PPTC7, CPA4, ADGRV1, PPP4R1, HMOX1, ARHGAP15, PRAG1, MBD2, DTNB, UBE3C, CALD1, CACNA2D2, SIAH3, AGPAT4, VSTM5, ATE1, ACOX1, SLC6A7, OR1L8, TSPYL5, SLC25A21, CFL1, BBS9, SLC6A5, CHD4, SUN2, CRACR2A, CSRNP1, DDX10, EML1, BRINP1, TLN2, PRDM6, FANCI, APOL5, CCDC102A, KLHL14, TRIM9, CNOT4, FCHSD2, KRTAP5-5, ANO6, TLL2, ZBTB20, FKTN, ZNF652, ABCC11, STIM2, CCDC85C, CHD7, STPG2, NRXN1, FBXO34, CD28, ATP9B, DAB1, XYLT1, OR8A1, ARSA, ADGRB3, DGKH, XKR6, CDK17, MCC, MC3R, CACNA1E, RAPGEF4, SPAG1, CLNK, RAP1GAP2, COL1A2, ADAMTS5, PLEKHA4, NUP93, TBXAS1, ADAMTS3, COA1, PDGFB, RCAN1, KRT74, WNT2B, DENND5A, PCNX1, KHDRBS3, CLTCL1, SOBP, MYEOV, SMG1, CWC27, ABLIM1, KRTAP4-11, DNAJC1, IFT57, ARHGAP42, TXNRD2, WWC1, RABAC1, ACAN, CRTC3, PIEZO2, KANK3, CYP7A1, MRPS10, METAP1D, ADAMTSL1, SLC2A8, NSMCE2, PCK1, FMNL2, EYA1, JARID2, ANKRD11, WDFY4, TEKT5, UBQLN1, FBLN1, ST8SIA3, CEP128, KRT78, ROR2, SLC15A5, RNFT2, ZNF283, RANBP17, METTL8, HMCN1, NTM, TBATA, SHISA3, CHL1, MYO1D, MCM4, EBF1, CMTR2, HSF5, CDH19, LRRC3B, MSI2, NELL1, RBM20, HERC1, ADGRL4, BUB3, GRIK5, ATP5MC2, EBF2, SLAIN1, CPS1, NMUR2, BCL2A1, THEMIS, NRG4, UBAP2, BBX, SACK1F, BMF, CCDC33, KRT15, ADAM19, FRS2, SNCAIP, OR8K5, C10orf90, CLEC14A, C2CD3, NPAS3, PLCE1, PRTG, NEBL, TMEM163, CEP120, CYP7B1, MAPK14, MRO, ATG5, DMGDH, SAMM50, PSD3, PAPPA2, SLA2, DUSP29, CA8, GPR176, ALDH1A2, KATNAL2, PDZRN4, ANKS1B, PRKCD, NBN, SIPA1L3, SYT16, DACT1, SNX13, COX10, PRR5L, ATF6, OPCML, KCNIP1, ADAMTS17, OR10T2, ENPP6, ADCK1, STX8, TYR, JUP, GXYLT1, ANTXR2, CCDC9B, SMAD7, OLA1, SRSF5, ANXA13, SENP5, COQ7, GNA15, EPB41L1, CACUL1, ANKFN1, ORC5, PXDNL, SNX11, DOCK8, FADS2, EYA2, GHR, CD6, ANO4, ZNF28, BMP5, CDC25B, CEP112, NCAM2, OTUD7A, BCHE, DZANK1, MEAK7, DLC1, KBTBD8, SEMA3D, UBE2K, GSDMA, SCN8A, SIM2, TNS1, CSMD3, KRT85, ABCC4, RASEF, CNOT2, FLT1, ARHGEF17, NAE1, DLGAP4, CDKL1, SCLT1, LOXHD1, TENM2, SMARCA2, BTBD16, SAXO1, SLC52A1, ERC2, RNF145, PBX3, RBM11, PAX3, CLNS1A, PSMD13, OR4L1, HAUS6, KDM7A, PRKN, KLHL3, ALPK3, BMPR1B, CNTNAP2, FKBP15, KIRREL3, OR5M3, LRCH1, KIAA0586, WSB1, SALL4, SIRAL2, RALYL, GALNT18, HIVEP1, TRUB1, TSNARE1, TMPRSS4, MARK3, ZNF365, FUT8, NDUFS4, KIF2B, TMEM192, GTF3C1, POU2F2, AOPEP, THSD7B, MYO15B, AFAP1L2, ZSWIM6, SEMA3C, ZBTB25, DOCK1, CPLX2, OR4X1, AKR1C8, MSANTD3, NCOA2, PPL, RORB, NFIB, OR8B4, ADCY8, PTPRA, TYW2, ASIC1, MEGF9, UNC5C, ZW10, CPEB4, LNPK, SPTBN4, PDE1C, HS6ST3, IRAG1, STYK1, UNC13A, FIGN, NUAK1, CDH8, UNC5B, FLRT2, ASCC3, NIN, GOLGA3, WWTR1, SPMIP2, CUBN, NEDD4L, METTL15, MYB, LEF1, EPO, KALRN, ACACA, OR8H1, TGM3, OR6B1, KLF7, ZDHHC7, ANKRD40, MAPT, ZHX3, FBN2, SPATA16, KRT4, ANLN, CACNA2D1, SULF2, AUTS2, MTUS1, CRTAC1, SEC14L3, KCNQ5, PLXNA2, TTC6, ERAP1, MYH11, SP6, PLCB1, CNTN6, CACNG2, TUBB6, AP2B1, SGCZ, QTMAN, CILP, EVL, SCAPER, CCDC60, ROCK2, KRT19, RBM39, FBXO7, SUGT1, LZTS2, FSTL3, CDHR3, PAX5, CHP2, SCML4, BCO1, SLC1A1, SKAP2, KLRD1, SLC7A11, SLC9A8, KIAA0753, NIPSNAP1, FBXL4, XRCC5, NRCAM, SNX19, FRA10AC1, OR5M11, CNTNAP4, BCR, LAMA1, TRIM66, PLPPR1, EXT1, KLHL32, VWDE, BRAF, PLEKHG4B, LARS1, EGLN3, WWOX, ZFAND4, TPX2, KDM4B, P3H4, SHOC1, DPYS, DYNC1I2, UMODL1, INSL6, FAIM2, CHCHD3, KANK1, DHX33, ECHDC3, GRK4, MGMT, GFRA1, PEAK1, KCNQ3, KIAA1217, RCN1, PM20D2, RELCH, KCNJ6, ATP9A, ZMIZ1, SLC4A4, GABRB3, KLF10, ASTN1, PIAS1, MYLIP, GPATCH2L, ARID5B, DNAH11, ASIC2, PPP2R5C, KCNE4, EFNB2, RFPL2, STOX1, NKIRAS1, FLI1, CCDC34, TXNRD1, SIK3, EFCAB6, GLIS3, CARD10, TMEM200A, GYS2, OR7G1, PDE3A, ZNF737, AFF4, TNR, ECPAS, LAMC3, TUT7, PDZD2, SPOCK1, INPP5A, COL8A1, MAP6, FHIP2A, SDC1, OSBP2, IQSEC1, DNAH9, SDK1, VPS13A, CREB5, OR52J3, CHD9, MBD5, ABCC8, IRX3, RPGRIP1L, KIAA0825, TNC, MDFI, TNIP3, KCNB1, SEL1L3, JAG1, VPS35L, WDR27, SHISA6, GRIK2, LIN54, NAV3, OAF, PHACTR2, MVB12B, TIMELESS, SCARA3, TBCA, SLCO5A1, SP8, CCDC6, FBXW8, MEIS2, RBFOX1, NXPH1, DCLK1, ADCY9, CPLX4, NFRKB, BTBD9, ZNF462, ZMIZ2, MSRB3, SNX29, DYSF, SMPDL3A, TMEM98, PRSS38, KIAA1958, MGST1, LYPD6B, PAM, CERKL, CHN2, CCDC148, WWP1, KIF24, PKNOX2, TCF7L2, RFWD3, DOP1B, RSPO2, FAM171A1, GRK7, SIRPB2, AGBL1, HSD17B12, NUP54, ABTB3, DYNC1I1, LPIN1, ZNF234, PAX2, RBFOX3, TTC3, ZCCHC7, SCN4A, PDE4D, SPG7, DLAT, OR10D3, CDYL2, ZNF676, LDAF1, MUC4, HUNK, ARNT2, CHST11, RAI1, RAB44, ONECUT2, FEZ2, SLC35F1, KLF12, GRIN2A, TRPS1, EFR3A, OLFM4, TMEM63B, CHODL, PIK3C3, MED27, CPEB3, NR4A2, CADM1, KCNN1, UNC79, NAV2, PIK3C2G, TMEM132E, CPSF6, SEMA3E, STK35, SOX5, ACVRL1, MITF, PEPD, SLC38A7, GAB4, RAB38, PTPRZ1, NF2, ERBIN, GLRX5, MAML3, MRPS31, UBALD2, MACC1, POP4, MAPRE2, RIPOR3, MBD1, MAP3K7CL, MMP16, HPS1, PPP1R9A, BCL11B, FRMD3, PCSK7, APP, PRKG1, FPR1, RPH3A, NRXN3, GMPR, FAM194C, MN1, BCL2, TUBB1, MARCHF3, HLCS, TUB, TMEM273, KCTD16, RSU1, KPNA3, NALCN, SLC5A12, SP4, FRAT1, MPPED2, R3HCC1, CUL4A, ULK4, RSRC1, ZC3H3, ABT1, ATIC, HFM1, CCDC38, SLC39A9, GARIN1B, UST, MEGF10, TRIM44, KCNA7, MMP7, IGDCC3, SDR42E2, OLFML2A, MAFB, MED20, CNTN3, CNTFR, SYNJ1, ERC1, EPYC
